Source: Rummagene, which extracts columns of genes from supplementary tables. Genes are given as human symbols even where the study used another organism, and not in the table's order.

Genes (155): MKI67, BTK, P2RX7, CXCL8, GSDMD, PANX1, VIM, ZDHHC1, PARP1, TP53, CTSG, AGER, TP63, STAT3, NLRP3, FGF21, GSDMC, TLR8, TLR2, GLMN, STING1, IRGM, GZMB, APOE, UBE2D2, BECN1, BNIP3, NLRP13, MST1, PRF1, CAMP, ZBP1, DHX9, TET2, IL13, POP1, HUWE1, ADORA1, IL32, CD274, HMGB1, DDX3X, UTS2, CD14, PECAM1, HDAC6, ACE2, PYCARD, APIP, STK4, CASP6, GBP5, IRF1, CASP5, TNF, ELAVL1, IRF2, DPP9, IL36G, ALK, UBR2, MRE11, NLRC4, IL1B, NLRP1, EGFR, FOXO3, MYD88, CRTAC1, FOXP3, PRDM1, ADORA2A, GZMA, BIRC3, GSDMB, SQSTM1, VDR, APOL1, CTSV, GSDME, ASIC1, ANXA2, BST2, CAPN1, ADORA3, EEF2K, JUN, SDHB, BCL2, GSTO1, GPER1, PYDC2, TUBB6, IRF3, ANO6, TLR9, GSDMA, MALT1, BIRC2, IL36B, GJA1, NAIP, NLRP9, LY96, GBP1, IL1RN, AKT1, NOS2, MDM2, NFE2L2, CASP3, IL13RA2, ADORA2B, CASP4, NCR1, RIPK3, PTEN, ATF6, CGAS, AIM2, CHI3L1, NR1H2, NEK7, LYST, BSG, IL18, NFKB1, CASP1, CLEC5A, MEFV, PRTN3, ORMDL3, SIRT1, CPTP, CEBPB, TREM2, BRD4, IFI16, NLRP7, TNFSF13B, TRIM31, CASP8, LRPPRC, NOS1, TXNIP, SERPINB1, METTL3, FADD, CASP9, NLRP6, SCAF11, SESN2, TFAM, DPP8, CARD8
Column: 12957_2022_2572_MOESM1_ESM.xlsx-Sheet1-Gene_Symbol
Caption: The miRcode database was applied to predict the interaction pairs between DElncRNAs and DEmiRNAs [**1**]  Additional file 1: Table S1. 155 pyroptosis-related genes acquired from the GeneCard

Paper: PMC9004096
